Paper: PMC11527672
Gene lists read by software from the paper's tables and supplementary files (Rummagene). Names were converted to human gene symbols, whatever the organism studied; row order is not kept.

Column: fcell-12-1490040.nxml-TABLE_4-Primary_antibodies
Genes (6): CHGA FOXA2 NKX6-1 PDX1 SOX17 SST

Column: fcell-12-1490040.nxml-TABLE_5-Marker
Genes (20): BHLHE41 CHGA EHF ETV1 FRZB GABRG2 GAPDH GCG HHEX INS ISL1 LCORL NKX6-1 PCSK1 PDLIM4 PDX1 PRG4 PSIP1 RGS2 SST
